Paper: PMC3439921
Source: Rummagene, which extracts columns of genes from supplementary tables. Genes are given as human symbols even where the study used another organism, and not in the table's order.

Column: supp_gks544_nar-01146-v-2012-File012.xls-DataFrame-Genes_name_with_TSS_within_500_bp
Caption: Supplementary Data
Genes (1411): AAAS, AARS1, AASS, ABAT, ABCA7, ABCB8, ABCF2, ABHD2, ABHD8, ABT1, ACAA1, ACAP2, ACLY, ACOT9, ACTB, ACTL6A, ACTR1A, ACTR2, ADAMTS17, ADAMTS9, ADISSP, ADRM1, ADSL, AEN, AGFG2, AGGF1, AGPAT1, AHCYL2, AIP, AK2, AKAP13, AKAP17A, AKAP5, AKAP8, AKAP8L, AKIRIN2, AKT1S1, AKTIP, ALDH4A1, ALDOA, ALG11, ALKBH5, ALKBH6, ALKBH7, AMD1, AMER1, ANAPC15, ANAPC5, ANKRD11, ANO10, ANP32A, AP1AR, AP2A1, AP3D1, AP3M2, AP5Z1, APEH, APEX2, APLP2, APMAP, APPL1, ARAF, ARF3, ARFGAP2, ARHGAP19, ARHGAP26, ARHGAP4, ARHGEF10, ARHGEF18, ARHGEF19, ARHGEF9, ARID3B, ARID5A, ARL13B, ARL14EP, ARL2BP, ARL4A, ARPC3, ARRB2, ARRDC3, ARRDC4, ASL, ASPM, ATF4, ATF6B, ATF7, ATF7IP2, ATG16L1, ATOSB, ATP1A3, ATP2A1, ATP5F1B, ATP5F1E, ATP5IF1, ATP5MC1, ATP6AP2, ATP6V0A2, ATP8B3, ATXN10, ATXN7L3, BABAM1, BAIAP2, BAK1, BAMBI, BAZ1B, BBS10, BBX, BCAS3, BCKDHB, BCL2L1, BCL2L11, BEND4, BFAR, BICD2, BICRA, BLM, BMAL1, BMP6, BORCS6, BPGM, BRINP2, BRIP1, BSCL2, BSDC1, BTBD10, BUB3, C12orf75, C14orf93, C19orf25, C19orf53, C1GALT1C1, C1QTNF6, C1orf74, C7orf57, CACNA1G, CACTIN, CADM2, CALR, CALU, CAMKK1, CAND1, CANX, CAP1, CASP8AP2, CAT, CATSPERG, CBLB, CBX8, CCDC102A, CCDC12, CCDC134, CCDC15, CCDC167, CCDC28A, CCDC32, CCDC61, CCDC77, CCDC8, CCNF, CD320, CD36, CDC14B, CDC23, CDC25A, CDC6, CDH15, CDK12, CDK13, CDK16, CDK19, CDK2AP2, CDK5R2, CDK5RAP3, CDKL2, CDKL5, CDKN3, CDR2, CEBPG, CENPA, CENPM, CEP152, CEP192, CEP20, CEP68, CEP85, CERS6, CFAP20, CFAP36, CFAP43, CGB7, CHAC1, CHAF1A, CHCHD2, CHCHD5, CHD2, CHD6, CHD8, CHFR, CHID1, CHLSN, CHST2, CIART, CIT, CKAP2L, CLASRP, CLSPN, CNDP2, CNIH2, CNNM2, CNNM3, CNOT1, CNOT3, CNPY3, CNTN1, CNTRL, COG3, COL5A1, COPG2, COPS3, COPS4, COPS7A, COPZ1, COQ7, COQ8A, COQ8B, CORO7, COTL1, COX5B, COX6B1, CPD, CPEB4, CREB3L1, CREB3L3, CREBRF, CRLF3, CRTC2, CRY2, CSRNP3, CSTPP1, CTH, CTNNBIP1, CTPS1, CTR9, CTTNBP2NL, CUL3, CUL4B, CUTA, CYB5A, CYB5B, CYLD, CYP2R1, CYTH2, DACH2, DAPK3, DAZAP2, DCAF11, DCAF15, DCAF4, DCAF7, DCAKD, DCP2, DCTN3, DCTN4, DCTPP1, DCUN1D4, DCXR, DDA1, DDOST, DDX39A, DDX41, DDX50, DENND2C, DENND4A, DENR, DERL3, DEXI, DGCR2, DGCR8, DHODH, DHPS, DHRS7B, DHTKD1, DHX33, DHX8, DIABLO, DIAPH3, DLG4, DLGAP5, DMAC2, DMRT2, DMWD, DNAI3, DNAJB1, DNAJB5, DNAJC10, DNMT3B, DOLPP1, DPF1, DPF3, DPH2, DPH7, DRC12, DRC4, DUSP10, DYNLRB1, DYRK1A, E2F1, E2F3, E2F8, EBP, ECSIT, EDA, EDEM3, EDF1, EEA1, EEF1G, EEIG1, EFNB2, EGFLAM, EHBP1, EHD1, EIF1, EIF2B2, EIF4A1, EIF5, EIF5A2, ELAC2, ELAVL1, ELAVL2, ELK1, ELMO2, ELP6, EMC9, EN1, ENGASE, ENOX2, ENPP5, ENSA, ENTPD7, EPB41, EPHA7, EPHB3, ERAP1, ERC2, ERCC1, ERCC2, ERF, ERGIC1, ERGIC3, ERI3, ERICH1, ESCO2, ESRRA, ESS2, ESYT1, ETAA1, ETF1, ETFB, ETV5, EVI5L, EXOC4, EXOC7, EXPH5, EXT1, F11R, FAABTP, FAM111B, FAM117A, FAM117B, FAM120AOS, FAM156A, FAM161A, FAM222B, FAM32A, FAM50B, FAM76A, FANCI, FARP2, FASN, FBRS, FBXL8, FCHO1, FDXR, FER, FGF22, FHIT, FICD, FKBP3, FKBP5, FKBP8, FKBPL, FLAD1, FLYWCH2, FNBP4, FOXK2, FOXN2, FOXO1, FOXO3, FREM2, FRMD5, FRYL, FSIP1, FTH1, FTL, FUT8, FUZ, FXR2, FYN, FZD2, GABARAPL2, GALNT18, GANAB, GAR1, GARNL3, GATAD2A, GATAD2B, GBA1, GBF1, GCA, GCAT, GCDH, GCSH, GDE1, GDI2, GET3, GET4, GFPT1, GGA1, GGCT, GINS2, GIPC1, GLCCI1, GLCE, GLO1, GLS, GLS2, GLUL, GM2A, GMNN, GMPPB, GNA11, GNA12, GNAI2, GNAZ, GNG7, GOLGB1, GOLIM4, GOLPH3L, GOPC, GPN2, GPR108, GPR137, GPR158, GPR180, GPSM3, GPX3, GPX4, GRB2, GRK6, GRN, GRPEL1, GSPT1, GSTO2, GTF3C5, GTPBP1, GTPBP3, GUCY1B1, GUK1, H2AJ, H2AX, H4C1, HABP4, HACL2, HAPSTR1, HAT1, HAUS6, HAUS7, HBP1, HDAC1, HDAC6, HDHD2, HDIP1, HEBP2, HERC3, HERPUD1, HES6, HEY1, HIBADH, HINFP, HIP1, HJURP, HK2, HMG20B, HMGB2, HMGCS1, HMGN5, HNRNPA0, HNRNPAB, HNRNPC, HNRNPL, HNRNPLL, HNRNPR, HNRNPUL1, HOMEZ, HOOK1, HOXC13, HRAS, HS3ST3B1, HSD17B12, HSD17B8, HSF2, HSPA1B, HSPA8, HSPH1, HYCC1, HYKK, HYOU1, IBTK, ID4, IDH3A, IER5, IER5L, IFFO1, IFT27, IGSF9, IGSF9B, ILF2, INCENP, ING1, INIP, INPP5A, INPP5B, INTS3, INTS4, IP6K1, IPO11, IPO7, IRF7, IRF8, IRS2, IRX3, ISL2, ISOC2, IVD, JMJD8, JPT1, JUN, JUP, KANK3, KANSL2, KAT6B, KAT8, KATNAL2, KATNB1, KBTBD8, KCNJ10, KCTD5, KCTD7, KDM2A, KDM3A, KDM4A, KDM4B, KDM6A, KHDC4, KHSRP, KIF14, KIF18B, KIF1B, KIF22, KIF23, KIFC1, KLF10, KLF13, KLF5, KLF6, KLF7, KLHL24, KLHL25, KMT5A, KMT5C, KPNB1, L3MBTL2, LAMTOR4, LANCL1, LARP4B, LAS1L, LBR, LCA5, LCMT1, LETM2, LIMK2, LIN37, LIX1L, LLGL1, LMAN2, LMAN2L, LMBR1L, LMO4, LMOD1, LMTK2, LONP2, LPCAT3, LPXN, LRATD1, LRIG1, LRRC20, LRRC27, LSM4, LTN1, LTV1, LUC7L2, LYRM7, LYSMD4, LYST, LZTFL1, MAEA, MAFA, MAGI3, MAGT1, MAML1, MAN1A1, MANF, MAP2K3, MAP3K13, MAP3K14, MAP3K3, MAP4, MAP9, MAPK8IP3, MAPK9, MARCHF2, MARCHF3, MAST4, MAT2B, MATCAP1, MBIP, MBOAT2, MCM3, MCU, MDC1, MDN1, ME2, MEAK7, MECP2, MED30, MEF2D, MEGF9, MEN1, METRN, METTL13, METTL14, MEX3B, MEX3C, MFSD12, MFSD2A, MIA3, MICA, MICAL3, MICB, MIEF2, MIGA2, MIIP, MLEC, MLF2, MLLT1, MLLT6, MLXIP, MOGS, MON1B, MOSPD3, MPC1, MPHOSPH8, MPND, MPP1, MPP2, MPP7, MPRIP, MPV17, MPV17L2, MPZL1, MRPL28, MRPL4, MRPS27, MRPS33, MRTFA, MSANTD4, MSH2, MSL3, MSMO1, MSRB1, MSX1, MTA2, MTAP, MTERF2, MTF1, MTFR1, MTFR2, MTHFD1, MTHFD2, MTMR12, MTMR14, MTMR4, MTOR, MTPN, MTR, MUS81, MVB12A, MVD, MXD1, MXD4, MYH10, MYH14, MYLIP, MYO5C, NABP2, NACA, NAGA, NANOS1, NARF, NAXD, NBR1, NCOA2, NDRG4, NEDD1, NEK7, NEMP1, NET1, NEU1, NF2, NFATC2IP, NFATC4, NFE2L1, NFIA, NFIL3, NFYC, NGDN, NGRN, NHP2, NID2, NLK, NOC3L, NOL6, NOLC1, NOM1, NONO, NOP53, NR1H2, NR3C2, NRXN2, NTAN1, NUAK2, NUBP1, NUCB2, NUCKS1, NUDC, NUDT16L1, NUFIP2, NUMB, NXPE3, OAT, OAZ1, ODF2, OGDH, OLA1, ONECUT2, OPA3, OS9, OSBPL2, OSBPL3, OTUB2, OTUD5, OTULINL, OTX1, OXR1, OXSR1, P4HB, PABPC1L, PABPN1, PACSIN2, PADI2, PAIP2B, PAN2, PARD6B, PARS2, PAX9, PBXIP1, PC, PCBP3, PCCB, PCF11, PCGF1, PCIF1, PCLAF, PCNA, PCP4L1, PCYT1A, PDCL, PDHA1, PDIA4, PDIA6, PDK2, PDP2, PDPK1, PEF1, PER1, PER2, PER3, PEX16, PGAM5, PGD, PGK1, PGP, PHB1, PHF20, PHPT1, PI4K2A, PIGM, PIGS, PIGT, PIK3C3, PIM3, PIMREG, PIN1, PIP4P1, PITRM1, PITX2, PJA2, PKNOX1, PLA2G15, PLCG1, PLCL1, PLEKHH2, PLEKHH3, PLGRKT, PLIN3, PLPBP, PLS3, PMF1, PNKP, POLA1, POLD2, POLD4, POLM, POLQ, POLR2E, POLR2G, POLR3A, POLRMT, POP5, POU3F2, PPFIBP1, PPIA, PPIB, PPIL1, PPIL2, PPM1B, PPOX, PPP1R15B, PPP1R3F, PPP2R1A, PPP2R5A, PPP2R5D, PPP2R5E, PPP4R3B, PRC1, PRDM2, PRKACA, PRKCG, PRKD2, PRMT1, PROSER3, PRPF8, PRPSAP2, PRR14, PRSS16, PSAT1, PSKH1, PSMA5, PSMB3, PSMB7, PSMC3, PSMC3IP, PSMD11, PSMD8, PSMF1, PTBP1, PTMA, PTP4A1, PTPN1, PTPN12, PUF60, PWWP2A, PXMP4, PYCR2, PYCR3, QRICH1, QTGAL, RAB11A, RAB11B, RAB1A, RAB40B, RAB4B, RAB5C, RAB6A, RAB8A, RABGAP1, RAD54L, RALB, RALGPS1, RARA, RAVER1, RBL2, RBM27, RBM39, RBM4, RBM42, RBM5, RBMX, RBX1, RCL1, RCN2, RCOR1, RDH13, RERE, RFC2, RFC5, RFWD3, RFX1, RFX2, RGL2, RHEB, RIOK3, RMI2, RND1, RNF13, RNF157, RNF168, RNF181, RNF26, RNF4, RNF44, RNF6, ROGDI, RP2, RPA2, RPE, RPIA, RPL13, RPL13A, RPL18A, RPL37, RPL38, RPLP1, RPN1, RPRD2, RPS11, RPS15, RPS19, RPS19BP1, RPS21, RPS6, RPS6KA2, RPS6KB2, RPSA, RPUSD3, RRBP1, RRN3, RSL1D1, RSPH4A, RTN4, RTRAF, RTTN, RUFY1, RUVBL1, RYR2, SALL1, SAMD4B, SAMM50, SAMTOR, SANBR, SAP130, SAXO6, SCAF8, SCAI, SCAMP2, SCFD1, SCLY, SCUBE1, SDC2, SDF2L1, SDHAF1, SDR39U1, SEC11A, SEC14L5, SEC22A, SEC24C, SECISBP2, SEL1L, SEMA4F, SEMA6C, SEPHS2, SEPTIN9, SERPINH1, SESN1, SETX, SF1, SF3B2, SF3B5, SFPQ, SFT2D3, SFXN5, SGO2, SGTA, SHARPIN, SHKBP1, SIM1, SIN3A, SIVA1, SIX1, SIX2, SLAIN2, SLC11A2, SLC15A4, SLC25A17, SLC25A19, SLC25A28, SLC25A3, SLC25A36, SLC25A37, SLC25A42, SLC25A44, SLC26A2, SLC27A1, SLC2A8, SLC30A1, SLC35E1, SLC35H1, SLC38A10, SLC39A1, SLC39A3, SLC41A1, SLC43A2, SLC4A7, SLF2, SLIT3, SMAD2, SMARCA2, SMDT1, SMIM12, SMIM7, SMOC1, SMTN, SNAPC1, SNX11, SNX12, SNX32, SOCS5, SORT1, SP1, SP2, SP3, SPAG7, SPATA2, SPATA24, SPATA2L, SPC24, SPC25, SPICE1, SPINDOC, SPOUT1, SPRYD3, SPTLC2, SPTY2D1, SRGAP1, SRM, SRP19, SRRM1, SRSF1, SRSF6, SS18L2, SSBP2, SSBP3, SSR3, STARD3NL, STARD5, STARD9, STAT2, STAT3, STIL, STIP1, STK11, STK11IP, STK17B, STK40, STN1, STOML1, STON2, STRBP, STRIP2, STT3B, STUB1, STX7, STXBP5L, SUFU, SUN1, SUN2, SUOX, SURF6, SUV39H1, SWSAP1, SYVN1, TAF1C, TAF2, TAF6L, TANGO2, TAOK3, TARS2, TASP1, TATDN2, TBC1D10B, TBC1D22A, TBCE, TBL3, TBP, TBX18, TBX2, TCERG1, TCF3, TCTN2, TCTN3, TEDC1, TEDC2, TEKT3, TENT5B, TESK2, TFB1M, TFCP2, TFE3, THAP1, TICRR, TIGD3, TIMM10, TIMM17A, TIMM44, TIMM50, TIMMDC1, TINF2, TIPE1, TIPIN, TLE4, TLL2, TMBIM6, TMCC2, TMED1, TMEM120A, TMEM126A, TMEM160, TMEM161A, TMEM170A, TMEM179B, TMEM218, TMEM222, TMEM230, TMEM33, TMEM45A, TMEM9, TMEM94, TMEM97, TMTC4, TNIP1, TNKS, TNRC18, TNRC6B, TOM1, TOMM40, TOMM40L, TOMM5, TOP2A, TOP2B, TOR1B, TP53BP1, TPD52L2, TPGS1, TPP2, TPRA1, TPRKB, TPRN, TPX2, TRAF2, TRAFD1, TRIM24, TRIM41, TRIM45, TRIM68, TRIM9, TRIOBP, TRIQK, TRMT10C, TRMU, TROAP, TSC1, TSLIG3C, TSPAN15, TSPAN3, TSPAN31, TSPAN33, TSSC4, TTBK2, TTC23, TTK, TTYH3, TUBB, TUBB4B, TUBGCP6, TUG1, TULP3, TUSC2, TXN2, TXNDC9, TXNL1, TXNRD1, TYK2, TYSND1, TYW1, UACA, UBALD2, UBE2C, UBE2S, UBL5, UBP1, UBXN6, UCP2, UGP2, UHRF1, ULBP2, ULK3, UNG, UPRT, UQCC4, UQCC5, URM1, USF3, USP1, USP16, USP22, USP49, UTP11, UTP6, UVSSA, UXT, VAMP1, VASH2, VBP1, VCL, VCP, VIPR1, VKORC1, VPS45, VPS4B, WAS, WASF2, WASF3, WASHC3, WBP1, WBP1L, WBP2, WDCP, WDR37, WDR45, WDR59, WDR5B, WDR6, WDR81, WDR89, WFS1, WHAMM, WIPI1, XPO1, XXYLT1, YBX1, YIF1A, YJU2, YJU2B, YPEL2, YPEL5, YWHAQ, YWHAZ, ZBTB20, ZBTB22, ZBTB3, ZBTB43, ZBTB48, ZBTB5, ZBTB7A, ZBTB7B, ZBTB9, ZC3H6, ZC3H7A, ZDHHC13, ZDHHC5, ZDHHC9, ZFAND4, ZFAND6, ZFP41, ZFTRAF1, ZIC1, ZMAT2, ZMAT4, ZMPSTE24, ZMYM2, ZMYM5, ZNF100, ZNF101, ZNF134, ZNF138, ZNF141, ZNF143, ZNF16, ZNF17, ZNF195, ZNF211, ZNF213, ZNF250, ZNF256, ZNF263, ZNF264, ZNF267, ZNF273, ZNF274, ZNF324, ZNF324B, ZNF326, ZNF367, ZNF384, ZNF416, ZNF417, ZNF419, ZNF429, ZNF43, ZNF430, ZNF431, ZNF433, ZNF44, ZNF441, ZNF442, ZNF443, ZNF460, ZNF48, ZNF492, ZNF493, ZNF500, ZNF506, ZNF543, ZNF548, ZNF551, ZNF552, ZNF555, ZNF563, ZNF57, ZNF574, ZNF584, ZNF586, ZNF587, ZNF595, ZNF598, ZNF599, ZNF613, ZNF624, ZNF627, ZNF628, ZNF66, ZNF672, ZNF678, ZNF680, ZNF681, ZNF682, ZNF689, ZNF695, ZNF696, ZNF703, ZNF709, ZNF714, ZNF718, ZNF724, ZNF726, ZNF730, ZNF736, ZNF738, ZNF77, ZNF772, ZNF773, ZNF774, ZNF775, ZNF776, ZNF789, ZNF799, ZNF805, ZNF823, ZNF837, ZNF85, ZNF875, ZNF91, ZNRD2, ZNRF2, ZSCAN18, ZSCAN2, ZSCAN20, ZSCAN5A, ZSWIM1, ZSWIM4, ZWINT

Column: supp_gks544_nar-01146-v-2012-File012.xls-DataFrame-Genes_stable_id_with_TSS_within_500_bp
Caption: Supplementary Data
Genes (1412): AAAS, AARS1, AASS, ABAT, ABCA7, ABCB8, ABCF2, ABHD2, ABHD8, ABT1, ACAA1, ACAP2, ACLY, ACOT9, ACTB, ACTL6A, ACTR1A, ACTR2, ADAMTS17, ADAMTS9, ADISSP, ADRM1, ADSL, AEN, AGFG2, AGGF1, AGPAT1, AHCYL2, AIP, AK2, AKAP13, AKAP17A, AKAP5, AKAP8, AKAP8L, AKIRIN2, AKT1S1, AKTIP, ALDH4A1, ALDOA, ALG11, ALKBH5, ALKBH6, ALKBH7, AMD1, AMER1, ANAPC15, ANAPC5, ANKRD11, ANO10, ANP32A, AP1AR, AP2A1, AP3D1, AP3M2, AP5Z1, APEH, APEX2, APLP2, APMAP, APPL1, ARAF, ARF3, ARFGAP2, ARHGAP19, ARHGAP26, ARHGAP4, ARHGEF10, ARHGEF18, ARHGEF19, ARHGEF9, ARID3B, ARID5A, ARL13B, ARL14EP, ARL2BP, ARL4A, ARPC3, ARRB2, ARRDC3, ARRDC4, ASL, ASPM, ATF4, ATF6B, ATF7, ATF7IP2, ATG16L1, ATOSB, ATP1A3, ATP2A1, ATP5F1B, ATP5F1E, ATP5IF1, ATP5MC1, ATP6AP2, ATP6V0A2, ATP8B3, ATXN10, ATXN7L3, BABAM1, BACC1, BAIAP2, BAK1, BAMBI, BAZ1B, BBS10, BBX, BCAS3, BCKDHB, BCL2L1, BCL2L11, BEND4, BFAR, BICD2, BICRA, BLM, BMAL1, BMP6, BORCS6, BPGM, BRINP2, BRIP1, BSCL2, BSDC1, BTBD10, BUB3, C12orf75, C14orf93, C19orf25, C19orf53, C19orf81, C1GALT1C1, C1QTNF6, C1orf74, C7orf57, CACNA1G, CACTIN, CADM2, CALR, CALU, CAMKK1, CAND1, CANX, CAP1, CASP8AP2, CAT, CATSPERG, CBLB, CBX8, CCDC102A, CCDC12, CCDC134, CCDC15, CCDC167, CCDC28A, CCDC32, CCDC61, CCDC77, CCDC8, CCNF, CD320, CD36, CDC14B, CDC23, CDC25A, CDC6, CDH15, CDK12, CDK13, CDK16, CDK19, CDK2AP2, CDK5R2, CDK5RAP3, CDKL2, CDKL5, CDKN3, CDR2, CEBPG, CENPA, CENPM, CEP131, CEP152, CEP192, CEP20, CEP68, CEP85, CERS6, CFAP20, CFAP36, CFAP43, CGB7, CHAC1, CHAF1A, CHCHD2, CHCHD5, CHD2, CHD6, CHD8, CHFR, CHID1, CHLSN, CHST2, CIART, CIT, CKAP2L, CLASRP, CLSPN, CNDP2, CNIH2, CNNM2, CNNM3, CNOT1, CNOT3, CNPY3, CNTN1, CNTRL, COG3, COL5A1, COPG2, COPS3, COPS4, COPS7A, COPZ1, COQ7, COQ8A, COQ8B, CORO7-PAM16, COTL1, COX5B, COX6B1, CPD, CPEB4, CREB3L1, CREB3L3, CREBRF, CRLF3, CRTC2, CRY2, CSRNP3, CSTPP1, CTH, CTNNBIP1, CTPS1, CTR9, CTTNBP2NL, CUL3, CUL4B, CUTA, CYB5A, CYB5B, CYLD, CYP2R1, CYTH2, DACH2, DAPK3, DAZAP2, DCAF11, DCAF15, DCAF4, DCAF7, DCAKD, DCP2, DCTN3, DCTN4, DCTPP1, DCUN1D4, DCXR, DDA1, DDOST, DDX39A, DDX41, DDX50, DENND2C, DENND4A, DENR, DERL3, DEXI, DGCR2, DGCR8, DHODH, DHPS, DHRS7B, DHTKD1, DHX33, DHX8, DIABLO, DIAPH3, DLG4, DLGAP5, DMAC2, DMRT2, DMWD, DNAI3, DNAJB1, DNAJB5, DNAJC10, DNMT3B, DOLPP1, DPF1, DPF3, DPH2, DPH7, DRC12, DRC4, DUSP10, DYNLRB1, DYRK1A, E2F1, E2F3, E2F8, EBP, ECSIT, EDA, EDEM3, EDF1, EEA1, EEF1G, EEIG1, EFNB2, EGFLAM, EHBP1, EHD1, EIF1, EIF2B2, EIF4A1, EIF5, EIF5A2, ELAC2, ELAVL1, ELAVL2, ELK1, ELMO2, ELP6, EMC9, EN1, ENGASE, ENOX2, ENPP5, ENSA, ENTPD7, EPB41, EPHA7, EPHB3, ERAP1, ERC2, ERCC1, ERCC2, ERF, ERGIC1, ERGIC3, ERI3, ERICH1, ESCO2, ESRRA, ESS2, ESYT1, ETAA1, ETF1, ETFB, ETV5, EVI5L, EXOC4, EXOC7, EXPH5, EXT1, F11R, FAABTP, FAM111B, FAM117A, FAM117B, FAM120AOS, FAM161A, FAM222B, FAM32A, FAM50B, FAM76A, FANCI, FARP2, FASN, FBRS, FBXL8, FCHO1, FDXR, FER, FGF22, FHIT, FICD, FKBP3, FKBP5, FKBP8, FKBPL, FLAD1, FLYWCH2, FNBP4, FOXK2, FOXN2, FOXO1, FOXO3, FREM2, FRMD5, FRYL, FSIP1, FTH1, FTL, FUT8, FUZ, FXR2, FYN, FZD2, GABARAPL2, GALNT18, GANAB, GAR1, GARNL3, GATAD2A, GATAD2B, GBA1, GBF1, GCA, GCAT, GCDH, GCSH, GDE1, GDI2, GET3, GET4, GFPT1, GGA1, GGCT, GINS2, GIPC1, GLCCI1, GLCE, GLO1, GLS, GLS2, GLUL, GM2A, GMNN, GMPPB, GNA11, GNA12, GNAI2, GNAZ, GNG7, GOLGB1, GOLIM4, GOLPH3L, GOPC, GPN2, GPR108, GPR137, GPR158, GPR180, GPSM3, GPX3, GPX4, GRB2, GRK6, GRN, GRPEL1, GSPT1, GSTO2, GTF3C5, GTPBP1, GTPBP3, GUCY1B1, GUK1, H2AJ, H2AX, HABP4, HACL2, HAPSTR1, HAT1, HAUS6, HAUS7, HBP1, HDAC1, HDAC6, HDGFL2, HDHD2, HDIP1, HEBP2, HERC3, HERPUD1, HES6, HEY1, HIBADH, HINFP, HIP1, HJURP, HK2, HMG20B, HMGB2, HMGCS1, HMGN5, HNRNPA0, HNRNPAB, HNRNPC, HNRNPL, HNRNPLL, HNRNPR, HNRNPUL1, HOOK1, HOXC13, HRAS, HS3ST3B1, HSD17B12, HSD17B8, HSF2, HSPA1B, HSPA8, HSPH1, HYCC1, HYKK, HYOU1, IBTK, ID4, IDH3A, IER5, IER5L, IFFO1, IFT27, IGSF9, IGSF9B, ILF2, INCENP, ING1, INIP, INPP5A, INPP5B, INTS3, INTS4, IP6K1, IPO11, IPO7, IRF7, IRF8, IRS2, IRX3, ISL2, ISOC2, IVD, JMJD8, JPT1, JPT2, JUN, JUP, KANK3, KANSL2, KANTR, KAT6B, KAT8, KATNAL2, KATNB1, KBTBD8, KCNJ10, KCTD5, KCTD7, KDM2A, KDM3A, KDM4A, KDM4B, KDM6A, KHDC4, KHSRP, KIF14, KIF18B, KIF1B, KIF22, KIF23, KIFC1, KLF10, KLF13, KLF5, KLF6, KLF7, KLHL24, KLHL25, KMT5A, KMT5C, KPNB1, L3MBTL2, LAMTOR4, LANCL1, LARP4B, LAS1L, LBR, LCA5, LCMT1, LETM2, LIMK2, LLGL1, LMAN2, LMAN2L, LMBR1L, LMO4, LMOD1, LMTK2, LONP2, LPCAT3, LPXN, LRATD1, LRIG1, LRRC20, LRRC27, LRRC74B, LSM4, LTN1, LTV1, LUC7L2, LYRM7, LYSMD4, LYST, LZTFL1, MAEA, MAFA, MAGI3, MAGT1, MAML1, MAN1A1, MANF, MAP2K3, MAP3K13, MAP3K14, MAP3K3, MAP4, MAP9, MAPK8IP3, MAPK9, MARCHF2, MARCHF3, MAST4, MAT2B, MATCAP1, MBIP, MBOAT2, MCM3, MCU, MDC1, MDN1, ME2, MEAK7, MECP2, MED30, MEF2D, MEGF9, MEN1, METRN, METTL13, METTL14, MEX3B, MEX3C, MFSD12, MFSD2A, MIA3, MICA, MICAL3, MICB, MIEF2, MIGA2, MIIP, MLEC, MLF2, MLLT1, MLXIP, MOGS, MON1B, MOSPD3, MPC1, MPHOSPH8, MPND, MPP1, MPP2, MPP7, MPRIP, MPV17, MPV17L2, MPZL1, MRPL28, MRPL4, MRPS27, MRPS33, MRTFA, MSANTD4, MSH2, MSL3, MSMO1, MSRB1, MSX1, MTA2, MTAP, MTERF2, MTF1, MTFR1, MTFR2, MTG1, MTHFD1, MTHFD2, MTMR12, MTMR14, MTMR4, MTOR, MTPN, MTR, MUS81, MVB12A, MVD, MXD1, MXD4, MYH10, MYH14, MYLIP, MYO5C, NABP2, NACA, NAGA, NANOS1, NARF, NAXD, NBR1, NCOA2, NDRG4, NEDD1, NEK7, NEMP1, NET1, NEU1, NF2, NFATC2IP, NFATC4, NFE2L1, NFIA, NFIL3, NFYC, NGDN, NGRN, NHP2, NID2, NLK, NOC3L, NOL6, NOLC1, NOM1, NONO, NOP53, NR1H2, NR3C2, NRXN2, NTAN1, NUAK2, NUBP1, NUCB2, NUCKS1, NUDC, NUDT16L1, NUFIP2, NUMB, NXPE3, OAT, OAZ1, ODF2, OGDH, OLA1, ONECUT2, OPA3, OS9, OSBPL2, OSBPL3, OTUB2, OTUD5, OTULINL, OTX1, OXR1, OXSR1, P4HB, PABPC1L, PABPN1, PACSIN2, PADI2, PAIP2B, PAN2, PARD6B, PARS2, PAX9, PBXIP1, PC, PCBP3, PCCB, PCF11, PCGF1, PCIF1, PCLAF, PCNA, PCP4L1, PCYT1A, PDCL, PDHA1, PDIA4, PDIA6, PDK2, PDP2, PDPK1, PEF1, PER1, PER2, PER3, PEX16, PGAM5, PGD, PGK1, PGP, PHB1, PHF20, PHPT1, PI4K2A, PIGM, PIGS, PIGT, PIK3C3, PIM3, PIMREG, PIN1, PIP4P1, PITRM1, PITX2, PJA2, PKNOX1, PLA2G15, PLCG1, PLCL1, PLEKHH2, PLEKHH3, PLGRKT, PLIN3, PLPBP, PLS3, PMF1, PNKP, POLA1, POLD2, POLD4, POLM, POLQ, POLR2E, POLR2G, POLR3A, POLRMT, POP5, POU3F2, PPFIBP1, PPIA, PPIB, PPIL1, PPIL2, PPM1B, PPOX, PPP1R15B, PPP1R3F, PPP2R1A, PPP2R5A, PPP2R5D, PPP2R5E, PRC1, PRDM2, PRKACA, PRKCG, PRKD2, PRMT1, PROSER3, PRPF8, PRPSAP2, PRR14, PRR36, PRSS16, PSAT1, PSKH1, PSMA5, PSMB7, PSMC3, PSMC3IP, PSMD11, PSMD8, PSMF1, PTBP1, PTMA, PTP4A1, PTPN1, PTPN12, PUF60, PWWP2A, PXMP4, PYCR2, PYCR3, QARS1, QRICH1, QTGAL, RAB11A, RAB11B, RAB1A, RAB40B, RAB4B, RAB5C, RAB6A, RAB8A, RABGAP1, RAD54L, RALB, RALGPS1, RARA, RAVER1, RBL2, RBM27, RBM39, RBM4, RBM42, RBM5, RBMX, RBX1, RCL1, RCN2, RCOR1, RDH13, RERE, RFC2, RFC5, RFWD3, RFX1, RFX2, RGL2, RHEB, RIOK3, RMI2, RND1, RNF13, RNF157, RNF168, RNF181, RNF26, RNF4, RNF44, RNF6, ROGDI, RP2, RPA2, RPE, RPIA, RPL13, RPL13A, RPL18A, RPL37, RPL38, RPLP1, RPN1, RPRD2, RPS11, RPS15, RPS19, RPS19BP1, RPS21, RPS6, RPS6KA2, RPS6KB2, RPSA, RPUSD3, RRBP1, RRN3, RSL1D1, RSPH4A, RTN4, RTRAF, RTTN, RUFY1, RUVBL1, RYR2, SALL1, SAMD4B, SAMM50, SAMTOR, SANBR, SAP130, SAXO6, SCAF8, SCAI, SCAMP2, SCFD1, SCLY, SCUBE1, SDC2, SDF2L1, SDHAF1, SDR39U1, SEC11A, SEC14L5, SEC22A, SEC24C, SECISBP2, SEL1L, SELENOO, SEMA4F, SEMA6C, SEPHS2, SEPTIN9, SERPINH1, SESN1, SETX, SF1, SF3B2, SF3B5, SFPQ, SFT2D3, SFXN5, SGO2, SGTA, SHARPIN, SHKBP1, SIM1, SIN3A, SIVA1, SIX1, SIX2, SLAIN2, SLC11A2, SLC15A4, SLC25A17, SLC25A19, SLC25A28, SLC25A3, SLC25A36, SLC25A37, SLC25A42, SLC25A44, SLC26A2, SLC27A1, SLC2A8, SLC30A1, SLC35E1, SLC35H1, SLC38A10, SLC39A1, SLC39A3, SLC41A1, SLC43A2, SLC4A7, SLF2, SLIT3, SMAD2, SMARCA2, SMDT1, SMIM12, SMIM26, SMIM7, SMOC1, SMTN, SNAPC1, SNX11, SNX12, SNX32, SOCS5, SORT1, SP1, SP2, SP3, SPAG7, SPATA2, SPATA24, SPATA2L, SPC24, SPC25, SPICE1, SPINDOC, SPOUT1, SPRYD3, SPTLC2, SPTY2D1, SRGAP1, SRM, SRP19, SRRM1, SRSF1, SRSF6, SS18L2, SSBP2, SSBP3, SSR3, STARD3NL, STARD5, STARD9, STAT2, STAT3, STIL, STIP1, STK11, STK11IP, STK17B, STK40, STN1, STOML1, STON2, STRBP, STRIP2, STT3B, STUB1, STX7, STXBP5L, SUFU, SUN1, SUN2, SUOX, SURF6, SUV39H1, SWSAP1, SYVN1, TAF1C, TAF2, TAF6L, TANGO2, TAOK3, TARS2, TASP1, TATDN2, TBC1D10B, TBC1D22A, TBL3, TBP, TBX18, TBX2, TCERG1, TCF3, TCTN2, TCTN3, TEDC1, TEDC2, TEKT3, TENT5B, TESK2, TFB1M, TFCP2, TFE3, THAP1, TICRR, TIGD3, TIMM10, TIMM17A, TIMM44, TIMM50, TIMMDC1, TINF2, TIPE1, TIPIN, TLE4, TLL2, TMBIM6, TMCC2, TMED1, TMEM120A, TMEM126A, TMEM160, TMEM161A, TMEM170A, TMEM179B, TMEM218, TMEM222, TMEM230, TMEM33, TMEM45A, TMEM9, TMEM94, TMEM97, TMTC4, TNIP1, TNKS, TNRC18, TNRC6B, TOM1, TOMM40, TOMM40L, TOMM5, TOP2A, TOP2B, TOR1B, TP53BP1, TPD52L2, TPGS1, TPP2, TPRA1, TPRKB, TPRN, TPX2, TRAF2, TRAFD1, TRIM24, TRIM41, TRIM45, TRIM68, TRIM9, TRIOBP, TRIQK, TRMT10C, TRMU, TROAP, TSC1, TSLIG3C, TSPAN15, TSPAN3, TSPAN31, TSPAN33, TSSC4, TTBK2, TTC23, TTK, TTYH3, TUBB, TUBB4B, TUBGCP6, TUG1, TULP3, TUSC2, TXN2, TXNDC9, TXNL1, TXNRD1, TYK2, TYSND1, TYW1, UACA, UBALD2, UBE2C, UBE2S, UBL5, UBP1, UBXN6, UCP2, UGP2, ULBP2, ULK3, UNG, UPRT, UQCC4, UQCC5, URM1, USF3, USP1, USP16, USP22, USP49, UTP11, UTP6, UVSSA, UXT, VAMP1, VASH2, VBP1, VCL, VCP, VIPR1, VKORC1, VPS45, VPS4B, WAS, WASF2, WASF3, WASHC3, WBP1, WBP1L, WBP2, WDCP, WDR37, WDR45, WDR59, WDR5B, WDR6, WDR81, WDR89, WFS1, WHAMM, WIPI1, XPO1, XXYLT1, YBX1, YIF1A, YJU2, YJU2B, YPEL2, YPEL5, YWHAQ, YWHAZ, ZBTB20, ZBTB22, ZBTB3, ZBTB43, ZBTB48, ZBTB5, ZBTB7A, ZBTB7B, ZBTB9, ZC3H6, ZC3H7A, ZDHHC13, ZDHHC5, ZDHHC9, ZFAND4, ZFAND6, ZFP41, ZFTRAF1, ZIC1, ZMAT2, ZMAT4, ZMPSTE24, ZMYM2, ZMYM5, ZNF100, ZNF101, ZNF134, ZNF138, ZNF141, ZNF143, ZNF16, ZNF17, ZNF195, ZNF211, ZNF213, ZNF250, ZNF256, ZNF263, ZNF264, ZNF267, ZNF273, ZNF274, ZNF324, ZNF324B, ZNF326, ZNF367, ZNF384, ZNF416, ZNF417, ZNF419, ZNF429, ZNF43, ZNF430, ZNF431, ZNF433, ZNF44, ZNF441, ZNF442, ZNF443, ZNF460, ZNF48, ZNF492, ZNF493, ZNF500, ZNF506, ZNF543, ZNF548, ZNF551, ZNF552, ZNF555, ZNF563, ZNF57, ZNF574, ZNF584, ZNF586, ZNF587, ZNF598, ZNF599, ZNF613, ZNF624, ZNF627, ZNF628, ZNF66, ZNF672, ZNF678, ZNF680, ZNF681, ZNF682, ZNF689, ZNF695, ZNF696, ZNF703, ZNF709, ZNF714, ZNF718, ZNF724, ZNF726, ZNF730, ZNF736, ZNF738, ZNF77, ZNF772, ZNF773, ZNF774, ZNF775, ZNF776, ZNF789, ZNF799, ZNF805, ZNF823, ZNF837, ZNF85, ZNF875, ZNF91, ZNRD2, ZNRF2, ZSCAN18, ZSCAN2, ZSCAN20, ZSCAN5A, ZSWIM1, ZSWIM4, ZWINT
